Paper: PMC3681755
Source: Rummagene, which extracts columns of genes from supplementary tables. Genes are given as human symbols even where the study used another organism, and not in the table's order.

Column: ppat.1003448.s010.xlsx-Tabelle1-Unnamed_10
Caption: comprised molecules involved in carbohydrate metabolism, cellular function and maintenance, and molecular transport (Supplementary **Table S7**)  Networks of enriched molecules identified by IPA using the data set of differentially transcribed genes following Herbimycin A-treatment. This is a list of networks of enriched molecules identified by Ingenuity Pathway Analysis (IPA) of genes differentially transcribed following Herbimycin A-treatment.(XLSX)  Click here for additional data file
Genes (301): ABCC1, ACSL5, ACTG1, ADIPOR2, ADSS2, AHCY, AHCYL2, AHSA1, AIMP1, ALDH18A1, ALDH1B1, ALDH5A1, ALDOC, ALG3, ALYREF, ANAPC11, ANKFY1, ANXA13, ANXA7, AP1M1, ARFGEF2, ARFIP1, ARG1, ARL1, ATL2, BMI1, CA2, CAD, CALML5, CAP1, CAPZA2, CAPZB, CBR1, CBS, CCDC124, CCNB2, CDC5L, CDK5RAP3, CDO1, CHD2, CHD3, CHMP1A, CHMP1B, CHORDC1, CIRSR, CLIC4, CLPX, COLGALT1, COPS4, COPS7B, CRIP1, CSK, CSNK1A1, CTNNB1, CTSB, CTTN, CUL1, DARS2, DCTN5, DDX46, DDX47, DHX15, DHX9, DNAAF10, DNAI2, DNAJA1, DNAJA3, DNAJB11, DNAJB4, DNAJC7, DNASE1L3, DPAGT1, DPYSL2, DUSP19, DYNC1I2, DYNLL1, DYNLL2, E2F5, EDEM2, EEF1A2, EEF1G, EHD1, EIF3A, EIF4A2, ELOVL7, ERLEC1, FAAH, FAF2, FEN1, FH, FKBP4, FKBP8, FLOT1, FST, FUT8, FXR1, FZD1, GAA, GLDC, GMFG, GNAO1, GOLT1B, GOT1, GPSM2, GRB2, GSK3A, GTF2H2, GYS1, H2AC21, HACL2, HDAC8, HINT2, HM13, HMGB1, HNRNPA2B1, HNRNPL, HPCA, HSPA8, HSPD1, HSPH1, IFRD1, IFT56, ILF2, INPP5J, ISCU, KARS1, KATNA1, KLC4, KPNA2, LIN54, LMAN2, LTN1, LYPLA2, MAN1A2, MAP2K4, MAP4K3, MAPK10, MBOAT2, MCM2, MCM6, MCM7, MCU, MECR, MED20, MED31, MFSD1, MGST3, MLEC, MORF4L1, MRPS10, MTAP, MVB12B, MVK, MYG1, MYH2, NAGA, NAMPT, NARS2, NAT10, NCALD, NCSTN, NELFCD, NFS1, NKIRAS1, NME2, NUDCD3, NUDT14, ORAI1, PAAF1, PABPC1, PACSIN1, PAFAH1B1, PAFAH1B2, PAPOLG, PARVA, PCDHA2, PDCD6, PDK2, PFDN2, PFDN6, PGRMC2, PIGK, PIP4P2, PLRG1, PMM2, PMPCB, POLE2, POLR2E, POLR2H, POLR3H, PPIB, PPIE, PPP3CB, PPP4R3A, PPT1, PRDX2, PRKAR1A, PSMD3, PTP4A2, QSOX1, RAB2B, RAD1, RAP1B, RBBP4, RCC1, RCL1, RER1, RFC2, RHOQ, RNGTT, RNMT, RPL10A, RPL13A, RPL23, RPL23A, RPL30, RPL4, RPL7, RPL7A, RPLP0, RPS27L, RPS29, RPS4X, RPS6, RPS7, RRM2, RRP12, RRP9, RUVBL2, SAMM50, SART3, SCAMP2, SCARB2, SDF2, SDHD, SEH1L, SEL1L, SERPINB3, SERPINB4, SERPINB9, SF3B4, SGF29, SGK1, SHMT2, SIRT2, SIRT5, SLC22A5, SLC25A10, SLC25A36, SLC2A1, SLC2A3, SLC5A3, SMARCA2, SMG6, SMPD4, SNRNP70, SNRPG, SNU13, SOD1, SPNS1, SRPRA, SSH3, SSRP1, STARD3, STIP1, SUGT1, TACO1, TARS1, TASP1, TCEA1, TCERG1, TCP1, TIMM13, TKT, TM9SF2, TMBIM1, TMED10, TOLLIP, TRAM1, TRIP4, TRMT61A, TSPAN3, TTC1, TUBA1C, TXNRD1, UBE2R2, UBQLN1, UFD1, UGP2, UPP1, USB1, UTP11, VMP1, VTI1A, WBP4, WDR26, WDR36, WHR1, YWHAE, YWHAG, ZDHHC3

Column: ppat.1003448.s007.xlsx-Tabelle1-Unnamed_10
Caption: genes were identified, of which the five most significant are presented (summarised in Supplementary **Table S4**)  Networks of enriched molecules identified by IPA using the data set of differentially transcribed genes following TRIKI-treatment. This is a list of networks of enriched molecules identified by Ingenuity Pathway Analysis (IPA) of genes differentially transcribed following TRIKI-treatment.(XLSX)  Click here for additional data file
Genes (432): AAR2, ABCB6, ABCB7, ACLY, ACP2, ACTB, ACTR2, ACTR6, ACVR2A, ADAM17, ADD1, ADIPOR2, ADSS2, AFG3L2, AHCY, AHSA1, AIFM1, ALDH1B1, ALDH3A2, ALDH4A1, ALDH5A1, ANAPC11, ANXA7, AP1G1, AP1M1, AP2S1, AP3D1, AP3M1, ARCN1, ARF6, ARFGAP1, ARG1, ARMC1, ARPC1B, ARPC2, ARRB1, ATL2, ATP1A2, ATP1B2, ATP5F1A, ATP6V0E1, ATP6V0E2, ATP6V1B2, ATP6V1E1, ATP6V1H, BRIP1, BTF3L4, BUD23, BYSL, C1QBP, CALB2, CAMK2D, CAPN1, CAPZA2, CAPZB, CBR1, CCDC174, CCNK, CCT5, CCT6A, CCT7, CCT8, CD2BP2, CDC23, CDC5L, CDK2AP2, CDK9, CHD1L, CHD2, CHEK1, CHEK2, CHORDC1, CIAO1, CIRSR, CLCN3, CLPTM1, CMPK1, CNOT6, COASY, COPG2, CPSF3, CRIP1, CRNKL1, CS, CSNK2A1, CTNNBL1, CTSA, CTSC, CTSD, CTSV, CTTN, CUL5, CYB5R3, DARS1, DCTN1, DCTN2, DCTN5, DDOST, DDX24, DDX47, DDX49, DHX35, DHX36, DLG4, DNAJB12, DNAJB2, DNAJC11, DNAJC21, DNAJC3, DNAJC8, DNM1, DPH5, DPY30, DUSP10, DUSP12, DYNLL2, DYNLT1, EEF2, EIF2A, EIF2S2, EIF3B, EIF3D, EIF3G, EIF3K, EIF3L, EIF4A1, EIF4A2, EIF4A3, EIF4EBP2, EIF5B, EIPR1, ELAC2, ELMOD2, ERCC1, ERCC2, ERI2, ERO1A, ETF1, FDXR, FEN1, FH, FITM2, FKBP4, FKBP8, FLOT1, FNTB, FST, FUCA1, FUT8, FZD1, G6PD, GANAB, GBE1, GDI1, GGPS1, GINS2, GLUL, GNAI2, GNL3, GOLT1B, GOT2, GPI, GPN1, GRIK2, GRN, GSN, GSPT1, GSTO1, HARS1, HAT1, HDAC2, HDAC3, HEXB, HS6ST1, HSD17B12, HSPH1, INPP5F, INPP5J, INSIG2, INTS11, INTS13, INTS6, ISOC1, ISOC2, KAT5, KAT8, KIF13B, KIF5B, KLC4, KPNA3, KPNB1, KRR1, L2HGDH, LACTB, LEO1, LGMN, LLGL2, LRRC47, LSG1, LSM2, LTA4H, MAPRE3, MBD2, MCM4, MCM6, MECR, METAP2, MFN2, MICU1, MINDY3, MOCS3, MOGAT2, MORF4L1, MRPL2, MRPL23, MRPS11, MRPS12, MTA1, MTCH1, MTMR2, MYL12B, NAA15, NABP2, NAGA, NAP1L4, NAPA, NAT10, NCALD, NCBP2, NCSTN, NDUFA10, NELFCD, NFS1, NMNAT1, NOB1, NOP56, NPLOC4, NSUN2, NT5C2, NT5C3A, NTN1, NUDC, NUDCD3, NUDT21, NUP54, NUTF2, OSBPL11, OXSM, OXTR, P4HB, PA2G4, PAAF1, PAFAH1B1, PAK3, PAM, PARK7, PARP2, PDCD6, PDCL, PELO, PEPD, PFDN6, PFKFB1, PI4K2A, PI4KA, PIH1D1, PIP5K1A, PITPNA, PKM, PLAA, PLK1, PLRG1, PMPCA, POLR2G, POLR3A, POLR3F, PPIL1, PPIL2, PPIL4, PPM1B, PPP1CB, PPP1R7, PPP2CA, PPP2R2A, PPP3CB, PPP3R1, PPP5C, PRCP, PRKAA2, PRKACA, PRKAG2, PRKAR2B, PRKX, PRPF18, PRPF31, PRPF6, PSMC3, PSMC4, PSMC5, PSMD11, PSMD13, PSMD2, PSMD3, PSMD4, PSMD5, PSMD6, PSMD7, PTBP3, PTK7, RAB10, RAB5A, RAB6A, RAB8A, RAC1, RACGAP1, RAD23B, RAD51, RARS1, RBBP5, RBM22, RBM28, RBM48, RBSN, RCC1, RIOK1, RNF14, RPA1, RPAP3, RPL3, RPL7, RPN1, RPS23, RPS6KA5, RRM1, RSPH3, RTF2, RUVBL2, SAE1, SAMM50, SARS2, SCYL2, SEC14L3, SEL1L, SEPSECS, SET, SH3GLB1, SIRT1, SKIC8, SLC11A2, SLC12A6, SLC17A5, SLC22A5, SLC25A11, SLC25A19, SLC25A22, SLC25A51, SLC39A9, SLC5A3, SLC6A5, SLC8A1, SMARCB1, SNAP25, SNAP29, SND1, SNRPB2, SNRPD3, SNRPG, SNX2, SOD1, SPTBN1, SSNA1, SSRP1, ST13, STAM, STARD3, STIP1, STK17A, STK38L, STOML2, STT3A, STT3B, STX1A, STX5, STXBP1, SUPT5H, SYTL4, TAF6, TARS1, TBC1D10A, TBC1D22B, TCEA1, TCP1, TENT2, THOC7, THOP1, TKT, TMED10, TMED7, TMEM115, TMEM267, TMOD2, TNPO1, TPI1, TRMT6, TRUB2, TUBB4B, TUBE1, TXLNA, UBA1, UBA5, UBE2D2, UBR7, UBXN1, UCHL5, UFD1, UTP23, VCP, VMP1, VPS36, WARS1, WDR1, WDR46, WRAP73, XAB2, XAF1, XPO1, XPOT, YOD1, YWHAE, YWHAZ, ZMPSTE24, ZNHIT1

Column: ppat.1003448.s013.xlsx-Tabelle1-Unnamed_10
Caption: network comprised cellular function and maintenance, nucleic acid metabolism, and small molecule biochemistry (Supplementary **Table S10**)  Networks of enriched molecules identified by IPA using the data set of differentially transcribed genes following combined treatment with TRIKI and Herbimycin A. This is a list of networks of enriched molecules identified by Ingenuity Pathway Analysis (IPA) of genes differentially transcribed following combined TRIKI and Herbimycin A-treatment.(XLSX)  Click here for additional data file
Genes (114): ABCF3, ACTN1, ADA, ATP1A2, BACE2, BBS4, BCAS2, BEST2, BRK1, C2orf69, CACTIN, CAMSAP3, CBX5, CDC37, CEP120, CEP290, CIRSR, COASY, CRNKL1, CTSB, CTSD, CTSL, CTSS, DDX54, DHX8, DNAAF10, DNAI2, DNAJA1, DNAJB4, DNAJC8, DPCD, DRC4, EEF2, F11, FAM13A, FBL, FBXL20, FKBP4, GGPS1, GUCY1B1, HDLBP, HNRNPA2B1, HSP90AA1, HSPA8, HSPA9, HSPD1, HSPH1, IPO9, ITPK1, KCNK18, KIN, LLGL2, LPCAT3, LUC7L2, MAP2K6, MRE11, MRPL12, MYH6, MYH7, NAALAD2, NCAM1, NIPA2, NOP58, NSA2, NUDCD3, PACRG, PFDN6, PLAC8, QPCT, QRFPR, RBM28, RBM42, RDH14, RNF14, RPL23A, RPL24, RPL36, RPS26, RPS29, RSPH3, SCYL2, SEC14L3, SF3A3, SGK3, SGMS2, SLC2A3, SLC38A12, SLC39A9, SLC7A6, SMARCA2, SMARCC2, SMC3, SMC4, SNRNP70, SNW1, SOD1, SSRP1, STIP1, SUPT16H, SURF4, TBCB, TCERG1, TNPO1, TYR, U2SURP, UBE2Q1, UBXN1, UPF3A, VWA5A, WDR3, WDR46, YOD1, ZC3H15, ZMAT2
